Paper: PMC6388755
Source: Rummagene, which extracts columns of genes from supplementary tables. Genes are given as human symbols even where the study used another organism, and not in the table's order.

Column: ijn-14-1335.nxml--Primers
Caption: method. The primer sequences (Integrated DNA Technologies, Coralville, IA, USA) used are shown in **Table 1**  Primer sequences for RT-PCRKNTC2GADD45AGDF15BNIP3BNIP3LP21P21BCYCLIN B1CYCLIN D1STK6SURVIVINPLK1CDC25A
Genes (8): AURKA, BNIP3, BNIP3L, CDC25A, GADD45A, GDF15, NDC80, PLK1
